Paper: PMC11912419
Gene lists read by software from the paper's tables and supplementary files (Rummagene). Names were converted to human gene symbols, whatever the organism studied; row order is not kept.

Column: pnas.2415389122.sapp.pdf-2-Unnamed_3
Genes (17): HNRNPU, NONO, H1-2, HSPB1, GAPDH, NPM1, H2BC17, CFL1, HNRNPA1, NUCLEOLIN, ENO1, HNRNPA2B1, TRIM28, LMNA, KHSRP, H3C12, HNRNPM

Column: pnas.2415389122.sapp.pdf-3-Unnamed_2
Genes (18): TAGLN2, HNRNPA3, VIM, NPM3, SFPQ, GNL3, RBMX, HNRNPC, PC, ANXA1, EIF4H, ACTA1, FLNA, EXOSC3, EEF1A1, TUBB4B, NOLC1, MATR3
